Paper: PMC9995359 (part 2 of 3)
Gene lists read by software from the paper's tables and supplementary files (Rummagene). Names were converted to human gene symbols, whatever the organism studied; row order is not kept.

Column: Table_2.xlsx-cluster_8-gene
Caption: The FindAllMarkers function was used to identify differentially expressed genes (DEGs) across clusters ( **Supplementary Table 2**)  Click here for additional data file
Genes (316): ABHD14B ACTB ACTG1 ACTR2 ANXA1 ANXA2 ANXA6 APBB1IP ARF4 ARF6 ARHGEF6 ARPC1B ARPC3 ARPC4 ARPC5 ATF4 ATP5F1B ATP5F1C ATP5PB ATP6AP2 B2M BCAP31 BCL2A1 BIN2 BSG BST2 BUD23 BZW1 CALM2 CALR CANX CAPZB CAT CCND3 CCNG1 CCT4 CD164 CD2 CD27 CD37 CD3D CD3E CD3G CD4 CD44 CD47 CD48 CD5 CD53 CD6 CD69 CD74 CD8B CDC42 CDC42SE1 CDC50A CFL1 CLIC1 CLTA CMTM6 CNN2 CORO1A CPT1A CRTAP CRY2 CSK CTDSP1 CTSA CTSB CTSD CXCR4 CYTIP DAZAP2 DBNL DCTN2 DDOST DDX3X DDX6 DNAJA1 DUSP2 DYRK1B EEF1A1 EFCAB8 EID1 EIF3B EIF3L EIF4A1 ELOVL5 EMB EMC3 EMC7 ERAP1 ESYT1 ETS1 EZR FGL2 FLI1 FLOT1 FOS FTH1 FTL FUCA1 G3BP1 G3BP2 GAPDH GHITM GLIPR1 GLRX GMFB GNAI2 GNAI3 GNAS GNPDA1 GPI H2AZ1 HCLS1 HDAC1 HERPUD1 HNRNPA2B1 HNRNPA3 HNRNPL HOOK3 HSPA5 HSPA8 IER2 IFNGR1 IKZF3 IL17RA IL2RB IL2RG INPP5D IQGAP1 IRF1 ITGB1 ITGB2 ITM2C JAK1 JUND LAMP1 LAPTM5 LBH LBR LCK LCP1 LDHB LGALS9 LNPEP LRP8 LSP1 LTA4H MACF1 MAPK1 MAPK1IP1L MDH1 MNDA MOB1A MORC3 MSN MT-ATP6 MT-ATP8 MT-CO1 MT-CO2 MT-CO3 MT-CYB MT-ND1 MT-ND2 MT-ND3 MT-ND4 MT-ND4L MT-ND5 MT-ND6 MTPN MYC MYD88 MYH9 NDEL1 NDFIP2 NDUFB8 NEK9 NHERF1 NME1 NUCB1 OAZ1 OGT OS9 OXR1 P4HB PABPC1 PAK2 PDCD6 PDIA3 PDIA4 PDIA6 PEBP1 PFN1 PIP4K2A PLAAT4 PLIN2 PNP PPP1R18 PRDX1 PRDX4 PRDX6 PRKAR1A PSAP PSMB1 PSMC4 PSMD2 PTPRC RAB11A RAB1B RAB5C RAC2 RACK1 RBBP4 RBM3 REEP5 RGS1 RHOA RPL13 RPL13A RPL21 RPL27A RPL28 RPL4 RPL7 RPN1 RPN2 RPS15 RPS21 RPS28 RPS6KA1 RSU1 RTN3 S100A10 S100A5 SARAF SASH3 SCP2 SEC11A SECISBP2 SELENOF SELL SELPLG SEMA4D SEPTIN2 SEPTIN7 SF3A1 SH2D1A SHISA5 SIT1 SLBP SLC15A4 SLC25A3 SLC25A38 SLC25A5 SLC25A6 SLC2A3 SLC3A2 SLC66A3 SLC9A9 SND1 SOD2 SPCS1 SPTBN1 SRGN SRPRA SRRM2 STAT3 STK26 STK4 SUN2 SUZ12 SYVN1 TAB2 TAGAP TAGLN2 TAP1 TAPBP TAX1BP1 TAX1BP3 THRAP3 THY1 TM9SF2 TMBIM6 TMED2 TMED9 TMEM132A TMEM154 TMEM165 TMEM50A TMEM59 TMSB10 TMT1A TMX1 TNFSF10 TPI1 TPM3 TRAM1 TRAT1 TSC22D3 TUBA4A TUBB4B TXNIP UAP1 UBB UQCRC1 VDAC2 WDR1 XBP1 YWHAB ZC3HAV1 ZDHHC20 ZFP36 ZFP36L1 ZFP36L2

Column: Table_2.xlsx-cluster_9-gene
Caption: The FindAllMarkers function was used to identify differentially expressed genes (DEGs) across clusters ( **Supplementary Table 2**)  Click here for additional data file
Genes (496): ABHD17A ABRACL ACOT9 ACP5 ACSS2 ACTB ACTG1 ACTN1 ACTN4 ACTR2 ADA ADAM19 ADD1 ADIRF ADPRS AHNAK AKAP13 ANAPC2 ANXA1 ANXA2 ANXA4 ANXA6 AP1S1 AP1S2 AP2S1 APEX1 APOBR APOL5 ARHGDIB ARHGEF6 ARID5B ARL4C ARPC1B ARPC3 ARPC4 ARPC5 ARPC5L ARRDC2 ASPSCR1 ASXL1 ATOX1 ATP5F1C ATP6V0D1 ATP8A1 BAIAP3 BCAP31 BCL3 BHLHE40 BST2 C1QBP CACYBP CALM1 CAMKK2 CAPG CASP6 CAST CBLB CCM2 CCND2 CCND3 CCR4 CCR7 CD44 CD48 CD5 CD52 CD69 CD79A CD84 CD8B CDC42 CDC42SE1 CDC42SE2 CDKN2D CEBPZ CFL1 CHD2 CHST7 CIB1 CIB2 CISH CLIC1 CLTA CMTM7 CNN2 CNPY3 COQ10B CORO1A COX5A COX5B CPNE3 CRIP1 CRIP2 CRYBG1 CSK CSRP1 CST7 CTLA4 CTSB CXCR4 CYFIP2 CYTH1 DAPP1 DBI DBP DDX6 DEF6 DESI1 DHRS7 DHX36 DKC1 DNASE1L1 DNTTIP2 DOCK10 DTX3L DUSP2 DYRK1B ECH1 ECI1 EEF1A1 EIF1 EIF3G EIF4B EMB EPHX1 ERBIN ESYT1 ESYT3 ETFB ETHE1 EVA1B EXOC8 F12 FABP3 FAM107B FAM89B FAS FBXO6 FKBP2 FLI1 FLNA FLOT1 FMNL1 FOS FOXP3 FTH1 FUCA1 FUS FXYD5 GAPDH GATA3 GBGT1 GGTA1 GIMAP4 GIMAP8 GLB1 GLRX GLRX3 GMFG GNAI2 GNB2 GNG3 GNPDA1 GOLIM4 GPN3 GPSM3 GPX1 GRAMD2B GSDMA GSN GSTO1 GTF3C1 GYPC H2AZ2 H3-3A HCLS1 HDAC1 HERC1 HIVEP2 HK1 HMGN3 HNRNPDL HNRNPH1 HNRNPLL HSP90B1 HSPA5 ICOS IER2 IFFO2 IFI30 IFI44 IFI44L IKZF2 IL16 IL17RA IL7R ILK IMPDH2 IQGAP2 IQSEC1 IRF3 IRF5 ISG20 ITGA4 ITGB1 JDP2 JUNB KCNAB2 KCTD12 KLF10 KLF3 LASP1 LCP1 LEF1 LENG8 LGALS1 LGALS3 LGALS9 LMNA LNPEP LPXN LRRC8A LSP1 LTA4H LTB LXN LY6E LY9 MACF1 MAN1A1 MAP2K3 MAP4K1 MAZ MBOAT1 MCMBP MGA MGLL MGST3 MMD MMP25 MPG MPST MSN MT-ATP6 MT-CO1 MT-ND1 MT-ND2 MT-ND3 MT-ND6 MTPN MVB12A MVP MX2 MXD4 MYC MYD88 MYH7 MYL6 MYO1F NACA NAP1L1 NBR1 NCKAP1L NDUFB4 NDUFB8 NDUFS2 NEK9 NFKBIA NHERF1 NIBAN1 NME1 NME2 NOLC1 NOP56 NPDC1 NUCB2 NUDT3 OASL OGA OGT OPTN ORAI2 OTUD5 P4HB PAFAH1B3 PCBP4 PCTP PDCD4 PDE4B PDGFRL PDIA4 PDLIM1 PDLIM2 PECR PFN1 PGD PGLS PHACTR2 PIK3CD PIK3R1 PLAC8 PLCL2 PLD3 PLEC PLIN2 PLSCR3 PM20D2 PNN PNO1 PNP PPIE PPM1D PPP1CA PPP1R18 PPP1R2 PPP1R9B PPP2R5A PRDM1 PRDX4 PRKCQ PRPF8 PRR5 PSAP PSMA5 PSMB4 PSTPIP1 PTPRC PTPRE R3HDM4 RAB11A RAB11FIP1 RAB37 RABGAP1L RAC2 RALY RANBP2 RBL2 RBM33 RBP4 RBX1 RCAN3 RCSD1 RDX REEP5 RHOG RIPK3 RNH1 RNPEP RPL12 RPL13 RPL13A RPL14 RPL18 RPL19 RPL21 RPL22 RPL23 RPL35 RPL35A RPL5 RPL7 RPL8 RPL9 RPS10 RPS11 RPS12 RPS13 RPS14 RPS15A RPS21 RPS23 RPS24 RPS27A RPS28 RPS4X RPS5 RPS6KA1 RPS7 RPSA RSU1 S100A10 S100A11 S100A5 S100A8 S1PR1 S1PR4 SAMD9L SAMHD1 SAMSN1 SATB1 SEC11C SEC61B SECISBP2 SELENOW SELL SELPLG SEMA4A SERINC3 SERPINB1 SERTAD1 SF3B1 SF3B5 SH2D1A SH3BGRL3 SH3BP1 SH3GLB2 SHISA5 SIVA1 SLA SLBP SLC25A5 SLC44A2 SLC9A9 SLCO3A1 SMC1A SMC6 SNRK SNRNP200 SNRNP70 SNRPG SNX20 SNX3 SP110 SP140 SPATS2L SPINT2 SRGN SRPRA SRRM2 SRSF10 SSH2 ST3GAL6 STAG2 STK4 SUN1 SURF2 SYTL1 SYTL3 TAB2 TAGLN2 TAX1BP3 TCF7 THAP5 THEMIS THY1 TIAM1 TIMM29 TLK1 TMEM106C TMEM154 TMEM263 TMSB10 TNFRSF14 TNFRSF25 TNFSF8 TNRC6B TOB1 TOMM6 TOP2B TOX TPM4 TRA2B TRAF3IP3 TRAPPC1 TRAT1 TRIB2 TRIM14 TRIM22 TRIM25 TRMT112 TSC22D3 TSPAN3 TSPO TUBB6 TUT4 TWF2 TXNIP UBA52 UBE2L3 UBE2L6 UCP2 UNC119 UNC93B1 USP11 USP39 VAMP8 VIM VPS28 WDR1 XAF1 YWHAB ZFP36 ZGPAT ZMIZ1 ZMYM1 ZNRF1

Column: Table_2.xlsx-cluster_10-gene
Caption: The FindAllMarkers function was used to identify differentially expressed genes (DEGs) across clusters ( **Supplementary Table 2**)  Click here for additional data file
Genes (190): ADA AHNAK AKAP9 ALDOC ANXA1 ANXA2 APRT ARF6 ARHGAP27 ATAD3A ATP6V0E1 ATP8A1 B2M BBX BDP1 BHLHE40 BIN1 CALM2 CAPG CCR7 CD69 CD84 CD8B CEBPB CISH CLASRP CLEC2D CLIC1 CMTM6 CNTRL COX8A CRIP1 CRIP2 CSRP1 CSTA CTSA CTSD DBP DHRS7 DOCK11 DUSP2 DUT ETFB FAM89B FAS FGL2 FLI1 FNBP4 FOS FTH1 GIMAP4 GLG1 GNG2 GOLGB1 GPR25 GPX1 GSDMA GSN HERC1 HIVEP2 HMGN3 HNRNPA1 HNRNPH1 HOPX HSPB1 HUWE1 IFFO2 IFI30 IFNGR1 IKZF3 INPP4B ISG20 ITGA4 ITGB1 JDP2 JMJD1C JUNB KAT6B KCTD12 KLF12 KLF3 KLRG1 KTN1 LBH LEF1 LGALS1 LGALS3 LMNA LNPEP LY9 MACF1 MT-ATP6 MT-ATP8 MT-CO1 MT-CO2 MT-CO3 MT-CYB MT-ND1 MT-ND2 MT-ND3 MT-ND4 MT-ND4L MT-ND5 MT-ND6 MYH9 NAPEPLD NIBAN1 NPDC1 PIK3R1 PLAC8 PLCL2 PLD3 PNP PRDM1 PRKCQ PRR5 PRRC2C PSMB9 PSME2 PTPRC PVRIG R3HDM4 RAB27A RABAC1 RASSF7 RBM39 RBP4 RBPJ RESF1 RGS1 RNH1 S100A10 S100A11 S100A5 S100A8 SATB1 SCAF11 SEC61B SECISBP2 SELENOW SELL SELPLG SEMA4D SF3B1 SH2D1A SH3BGRL3 SIT1 SLC25A6 SLC44A2 SMC6 SMCHD1 SNRNP70 SP110 SPTAN1 SPTBN1 SRGN SRI SRRM2 ST3GAL6 STK38 STMN1 SYNE1 TAB2 TAX1BP3 TCEA3 TCF7 THY1 TLK1 TMBIM6 TMEM156 TMEM167A TNFSF8 TNKS2 TPM4 TRA2B TRAT1 TRIM22 TRIM7 TSPO TTC14 TUBA4A TUBB4B TXNIP UBE2L6 VIM WTAP XBP1 YEATS2 ZFP36 ZFP36L2

Column: Table_2.xlsx-cluster_11-gene
Caption: The FindAllMarkers function was used to identify differentially expressed genes (DEGs) across clusters ( **Supplementary Table 2**)  Click here for additional data file
Genes (492): ABI3 ABRACL ACAA1 ACOT9 ACP5 ACTB ACTG1 ACTN4 ACTR2 ADA ADPRS ALYREF ANKRD50 ANXA1 ANXA2 ANXA6 AP1S1 AP2S1 APBB1IP APEX1 ARF6 ARHGAP15 ARHGDIB ARHGEF6 ARL4C ARL6IP5 ARPC1B ARPC3 ARPC4 ARPC5 ARRB2 ASH1L ATAD3A ATOX1 ATP5F1C ATP5IF1 ATP6V0D1 ATP8A1 B2M BABAM1 BBX BCL2A1 BIN2 BLTP1 BST2 BUD23 CALM2 CALM3 CAMK4 CAPG CAPNS1 CAPZB CAT CCDC50 CCL4 CCL5 CCND2 CCR7 CD2 CD27 CD3E CD44 CD48 CD52 CD6 CD69 CD74 CD79A CD84 CD8A CD8B CDC25B CDC42 CDC42SE1 CDK2AP2 CEBPZ CFL1 CHCHD10 CHD2 CHST7 CIB1 CIB2 CISD3 CISH CITED2 CLASRP CLIC1 CLINT1 CLTA CMTM7 CNN2 COPE COQ10B CORO1A CORO1B COX4I1 COX5B COX7A2L COX8A CRIP1 CRY2 CSK CSRP1 CST7 CSTA CTSA CTSD CXCR3 CYBA DAZAP2 DBI DCTN1 DDX3X DEF6 DHX36 DIABLO DKC1 DNAJA1 DNASE1L1 DUT DYRK1B EDF1 EEF1A1 EIF3G EIF4A1 EIF4B ELL ELOVL5 EMP3 EPB41 ETV2 EVA1B FABP3 FAM89B FAS FCMR FDPS FLI1 FLOT1 FTH1 FUCA1 FXYD5 FYN GALK1 GAPDH GBP1 GMFG GNAI2 GNB2 GPR25 GPX1 GSDMD GSN GTF2H4 GZMB GZMK H2AZ2 H3-3A HCFC1 HCLS1 HIVEP2 HK1 HMGB1 HMGB2 HMGN1 HNRNPH1 HNRNPLL HOPX HSBP1 HSP90AB1 HUWE1 IER2 IFFO2 IFI30 IFI44 IFI44L IFNGR1 IKZF3 IL16 IL27RA IL2RB IL7R IMPDH2 INPP4B IRF1 IRF2 IRF3 IRF5 ISG20 ITGA5 ITGAL ITGB1 ITGB2 ITK ITM2C ITPR2 JAK1 JDP2 JMJD1C JPT1 JUNB JUND KAT6B KCNAB2 KLF12 KLF6 KLRD1 KLRG1 KLRK1 KTN1 LAPTM5 LASP1 LCK LCP1 LEF1 LGALS1 LGALS3 LGALS9 LNPEP LPXN LRRFIP1 LSP1 LTA4H LTB LY6E LYST MACF1 MAP2K2 MAP3K1 MAP4K1 MAP7D3 MAPK1IP1L MAT2B MBTPS1 MCUB MGA MGLL MLEC MMD MNDA MPST MRPL39 MSN MT-ATP6 MT-ATP8 MT-CO2 MT-CO3 MT-CYB MT-ND1 MT-ND2 MT-ND3 MT-ND4 MT-ND4L MT-ND5 MT-ND6 MTPN MX2 MXD4 MYC MYD88 MYG1 MYL6 MYO1F NACA NAPEPLD NCKAP1L NDUFB2 NDUFB4 NDUFB8 NDUFS6 NEIL1 NEK6 NEK9 NFKBIA NHERF1 NIBAN1 NISCH NME2 NOP10 NOP56 NPDC1 NPM1 NUBP1 NUDT3 OASL OGA OPTN OTUD5 PABPC1 PARVG PCBP4 PDCD1 PDCD6 PDIA4 PDZD11 PFN1 PGLS PHACTR2 PIK3R1 PIK3R5 PIM1 PIP4K2A PLAAT4 PLAC8 PLCL2 PLD3 PLSCR3 PML PNISR PNN PPA2 PPP1CA PPP1R18 PPP4C PRDM1 PRDX4 PRDX6 PRF1 PRKCQ PSMA5 PSMB1 PSMB10 PSMB3 PSMB9 PSMD4 PSMD8 PSME1 PSME2 PTPRC PTPRE PUM1 PVRIG RAB11A RAB27A RAB35 RAB5C RAC2 RALBP1 RANBP2 RAP1B RBM3 RBP4 RCAN2 RCAN3 RCN3 RDX RFK RGS1 RHOA RHOG RIDA RNF213 RPL10A RPL12 RPL13 RPL14 RPL18 RPL19 RPL21 RPL22 RPL23 RPL32 RPL35 RPL35A RPL36A RPL37A RPL5 RPL7 RPL8 RPL9 RPLP0 RPS10 RPS12 RPS13 RPS15 RPS15A RPS17 RPS21 RPS23 RPS24 RPS27A RPS28 RPS3 RPS4X RPS5 RPS6 RPS6KA1 RPS7 RPSA RSU1 S100A10 S100A11 S100A5 S100A8 SAMD9L SASH3 SATB1 SCAF11 SDF2L1 SEC11C SEC61B SELENOW SELL SERINC3 SH2D1A SH2D2A SH3BGRL3 SH3BP1 SHARPIN SHFL SHISA5 SIT1 SLBP SLC25A5 SLC38A2 SLC3A2 SLC44A2 SLC9A9 SNRK SNRNP70 SNX10 SNX3 SORL1 SP110 SPINT2 SPNS1 SPTAN1 SPTBN1 SRGN SRRM2 SRSF10 SSH2 STK4 STMN1 SUMO2 SURF2 SYTL1 TAB2 TAF10 TAP1 TAPBP TAX1BP3 TBC1D5 TCF7 THAP5 THY1 TIMM29 TLK1 TMEM156 TMT1A TMUB1 TNFSF8 TNRC6B TOPORS TP53I13 TPI1 TPM3 TPM4 TRA2B TRAPPC1 TRAT1 TRIM14 TRIM22 TRIM25 TRIR TRMT112 TSC22D3 TUT4 TWF2 TXNIP UBB UBE2L3 UBE2L6 UCP2 UHRF2 UNC119 USP11 VAMP8 VIM VPS28 WAS WDR1 WDR43 WIPF1 XAF1 YEATS2 YWHAB ZFP36 ZGPAT ZMYM1 ZNF354A ZNFX1

Column: Table_2.xlsx-cluster_12-gene
Caption: The FindAllMarkers function was used to identify differentially expressed genes (DEGs) across clusters ( **Supplementary Table 2**)  Click here for additional data file
Genes (495): ABLIM1 ACAP2 ACOT9 ACP5 ACTB ACTN1 ACTN4 ACTR2 ACTR3 ADGRE5 ADIRF AHNAK AKAP11 AKAP13 AKNA ALDOC ANKRD12 ANXA1 ANXA2 ANXA6 APBB1IP APOL5 ARF6 ARHGAP15 ARHGDIA ARHGEF6 ARPC4 ARPC5 ATAD3A ATP2A3 ATP6AP2 ATP6V0A2 ATP6V0B ATP8A1 B2M BAIAP3 BAZ2A BCL2A1 BHLHE40 BIN2 BIRC6 BLTP1 BST2 BUD23 C8orf76 CALCOCO2 CALM1 CALM2 CALR CAMTA2 CANX CAPG CAPN7 CAPNS1 CAPZA2 CAPZB CARHSP1 CAST CAT CCND2 CCND3 CCPG1 CCR7 CD164 CD2 CD226 CD27 CD28 CD37 CD3D CD3G CD4 CD44 CD52 CD53 CD6 CD69 CD74 CD79A CD84 CD8B CDC37 CDC42SE2 CDC50A CDK2AP2 CELF2 CEP350 CFB CHD4 CIRBP CISH CLEC2D CLIC1 CLINT1 CLTA CNKSR3 CNPY3 COQ10B COQ8A CORO1A COX17 CPD CPT1A CRIP1 CRLF3 CRTAP CRY2 CSK CSRP1 CSTA CTLA4 CTSD CTSW CYBA CYFIP2 CYTH1 CYTH4 DDOST DHRS7 DIAPH1 DIAPH2 DOCK11 DOCK8 DOK2 DRAP1 DUSP2 DYNC1H1 DYRK1B EEF1A1 EEF1B2 EEF1D EEF2 EFR3A EIF3A EIF3G EIF3H EIF3K EIF4B EIF4G2 ELOVL5 EMB EMC3 EML4 EMP3 EPHX1 ERAP1 ERBIN ERLEC1 ESYT1 ETHE1 FAIM FAM89B FAU FCGRT FGL2 FLI1 FLII FLNA FLOT1 FLT3LG FOS FXYD5 FYB1 FYN GAK GAPDH GARS1 GATA3 GBP1 GGH GIMAP4 GLIPR1 GLRX GLS GMFB GNAI2 GNAI3 GNB2 GNG2 GPX1 GRK6 GYG1 HCLS1 HERPUD1 HK1 HM13 HMGN1 HMGN3 HNRNPA1 HOOK3 HOPX HSP90AA1 HSP90B1 HSPA5 HSPA8 HSPB1 IAH1 ICOS ID3 IER2 IFI30 IFNGR1 IGF2R IK IKZF1 IKZF3 IL17RA IL27RA IL2RB IL2RG IL7R IMPDH2 INPP5D IQGAP1 IQSEC1 IRF1 IRF2BP2 ISG20 ITGA4 ITGA5 ITGAE ITGB1 ITGB2 ITGB7 ITPR2 JAK3 JAML JMJD1C JUNB KAT6A KLF11 KLF3 KMT2A KTI12 LBR LCP1 LCP2 LEF1 LGALS1 LIMD2 LRRFIP1 LSP1 LTA4H LYST M6PR MACF1 MANF MAP4 MAP4K1 MAP4K2 MAPK1 MBNL1 MDFIC MFSD1 MORC3 MOV10 MROH1 MSN MT-ATP6 MT-ATP8 MT-CO3 MT-CYB MT-ND3 MT-ND4 MT-ND4L MTDH MVP MYCBP2 MYH9 MYL6 MYO1F MYO9B NAA16 NACA NAPEPLD NBR1 NCKAP1L NCOR1 NEIL1 NISCH NLRC5 NOP53 NPDC1 NPM1 NR1H2 NUCB1 OGA OPTN OS9 PAK2 PDE3B PDIA3 PDLIM1 PDLIM2 PFN1 PHACTR2 PIK3R1 PIM1 PIP4K2A PLAAT4 PLAC8 PLD3 PLEC PNP PPP1CA PPP1R12A PPP1R18 PPT1 PQBP1 PRDM1 PRDX1 PRDX4 PRKAR1A PRPF40A PSAP PSEN2 PSMB10 PSMB9 PSME2 PTOV1 PTP4A1 PTPN1 PVRIG RAB27A RAB5C RABAC1 RALBP1 RAP1B RARA RASSF7 RBM12 RDX REEP5 RESF1 RFLNB RGS1 RGS10 RGS14 RGS19 RHOA RHOG RILPL2 RNH1 ROCK1 RPL11 RPL12 RPL13 RPL14 RPL15 RPL18 RPL19 RPL21 RPL22 RPL23 RPL24 RPL26 RPL27 RPL27A RPL28 RPL32 RPL35 RPL35A RPL36A RPL37A RPL5 RPL7 RPL8 RPL9 RPLP0 RPN1 RPN2 RPS12 RPS13 RPS14 RPS15A RPS17 RPS21 RPS23 RPS24 RPS25 RPS26 RPS27 RPS27A RPS28 RPS3 RPS4X RPS5 RPS6 RPS6KA1 RPS7 RPS8 RPSA RSU1 S100A10 S100A11 S100A5 S100A8 S1PR1 SATB1 SCML4 SEC11C SEC61B SELENOF SELENOT SELENOW SELL SELPLG SEPTIN6 SERBP1 SH3BGRL3 SIT1 SLA SLBP SLC25A38 SLC2A3 SLC3A2 SLC66A3 SLC9A9 SMG1 SND1 SNRK SNRPD2 SNX14 SNX3 SORL1 SP100 SPCS2 SPSB3 SRGN STAT3 STMN1 SUN2 SYNE1 SYTL1 TAGLN2 TAP1 TAPBP TAX1BP3 TCF7 TFPT THY1 TLN1 TM9SF2 TMBIM6 TMED2 TMED3 TMEM132A TMEM156 TMEM165 TMEM167A TMEM259 TMEM59 TMOD2 TMSB10 TMT1A TNFAIP3 TNFRSF14 TNFRSF25 TNFSF10 TOMM34 TOP1 TOR1AIP1 TP53I13 TPI1 TPM3 TPR TPST2 TPT1 TRAFD1 TRAM1 TRAT1 TRIM22 TSC22D3 TSPO TUBA4A TXK TXNIP UAP1 UBA52 UBE2D2 UBN2 UBXN4 UCP2 USP11 UTRN VIM VPS28 WAS WIPF1 XBP1 YWHAB ZDHHC20 ZFP36 ZFP36L1 ZNF292

Column: Table_2.xlsx-cluster_13-gene
Caption: The FindAllMarkers function was used to identify differentially expressed genes (DEGs) across clusters ( **Supplementary Table 2**)  Click here for additional data file
Genes (410): ABHD14B ABHD15 ABI3 ABLIM1 ACOT9 ACTB ACTG1 ACTN4 ACTR1B ACTR2 ADAM17 ADD3 ADGRE5 ADGRG1 AGFG2 AHNAK ALDOC ANKRD12 ANKRD50 ANXA1 ANXA2 AOAH APRT ARF4 ARHGAP27 ARHGEF3 ARPC1B ARPC4 ARPC5L ARRB2 ASNSD1 ATAD3A ATOSA ATP13A1 ATP6V0E1 ATP8A1 BAIAP3 BCAP31 BCL2A1 BIN1 BIN2 BLTP1 BST2 CALCOCO2 CAMK4 CAMTA2 CAPN7 CAPZB CARD19 CARHSP1 CARMIL2 CAT CBLB CCDC167 CCDC50 CCDC85B CCL4 CCL5 CCND2 CCND3 CCNG1 CCR7 CD160 CD28 CD38 CD4 CD5 CD52 CD53 CD6 CD7 CD8A CD96 CDADC1 CDC25B CDC5L CDKN1A CDKN1B CELF2 CHD3 CISH CLASRP CLEC2D CLINT1 CLNK CLTA CMC1 CMTM6 CNTRL COQ10B CORO1A COX7A2L CPD CREBRF CRY2 CSRP1 CST7 CSTA CTLA4 CTSA CTSB CTSD CTSW CXCR4 CXCR6 CXXC1 CYFIP2 CYLD CYTH1 CYTH4 CYTIP DBP DCTN1 DDIT4 DDX5 DGKA DIABLO DNAJB1 DOCK11 DOK2 DTX3L DUSP2 DYNLT3 EDF1 EFR3A EIF1 ELL ELMO2 EMD EML4 EMP3 EOMES EPB41 EPHX1 ERBIN ESYT1 ETHE1 EVA1B FABP3 FAM89B FASLG FCER1G FCGRT FCMR FGL2 FIBP FOS FYB1 FYN GALK1 GAN GATA3 GBP1 GGH GIMAP4 GIMAP8 GLIPR1 GLRX GMIP GNG2 GOLGA5 GPRC5C GRAMD2B GSN GTF2B GUK1 GYPC GZMA GZMB GZMK H2BC21 HCLS1 HCST HERPUD1 HIVEP2 HK1 HMGN1 HOPX HSP90AA1 HSP90B1 HSPB1 IAH1 ICOS IER2 IFI30 IKZF3 IL12RB2 IL17RA IL18R1 IL2RB IL2RG IL7R INPP4B INPP5B INPP5D INTS10 IQSEC1 ISG20 ITGA5 ITGAL ITGB1 ITGB2 ITK ITM2C ITPR2 JMJD8 JUND KAT6B KLF3 KLRB1 KLRC2 KLRD1 KLRG1 KLRK1 KMT2A LAPTM5 LCK LDHB LEF1 LGALS1 LGALS9 LIMD2 LNPEP LRRFIP1 LTA4H LTB LY9 MACF1 MAP3K1 MAP4K2 MAPRE2 MBTPS1 MCUB MDFIC MNDA MOB2 MOV10 MT-ATP6 MT-ND2 MT-ND4 MTPN MYC MYCBP2 MYH9 MYO1F NAPEPLD NCR2 NCR3 NDEL1 NEIL1 NEU1 NFKBIA NHERF1 NISCH NPM1 NR4A1 NR4A2 NUCB2 NUP210 ODC1 OTUD5 PARP8 PCBD1 PDCD4 PDE4B PDLIM1 PDLIM2 PEBP1 PGK1 PHACTR2 PHF3 PI3 PIGT PIK3R1 PIP4K2A PLAAT4 PLAC8 PLD3 PLEC PNP PNPLA2 PPP1CC PPP1R15A PPP1R18 PPT1 PRDX1 PRDX4 PRDX6 PRF1 PRKCQ PRXL2A PSME2 PSTPIP1 PTGDR PTP4A1 PTPN2 PTPN22 PTPN6 RALBP1 RAP1B RAP1GAP2 RARRES2 RASGRP2 RASSF1 RBM3 RCAN3 RCN3 RCSD1 RDH11 RDX REEP5 RGS1 RNF125 RPL22L1 RPS15 RPS26 RPS3 RPS6KA1 S100A5 S100A8 SDF2L1 SEC11C SECISBP2 SELENOK SELENOW SELL SELPLG SEMA4A SEPTIN9 SESN1 SFT2D1 SH2D1A SH2D2A SH2D3C SH3BGRL3 SH3GL1 SH3KBP1 SIPA1 SKAP1 SLAMF7 SLBP SLC25A5 SLC25A6 SLC3A2 SLC66A3 SLX9 SMARCE1 SMC4 SMCHD1 SNRK SNTB1 SNX10 SP100 SP110 SP140 SPINT2 SPNS1 SPTAN1 SPTBN1 SRGN SRSF9 SSH1 STARD10 STAT4 STK26 STK38 STMN1 SUCO SYNE1 SYTL1 SYTL3 TAB2 TAGAP TBC1D5 TBX21 TCF7 TFPT TIMP1 TMBIM6 TMEM154 TMEM165 TNFAIP3 TNFRSF25 TNFSF8 TOP2B TPM3 TRAT1 TRIM22 TRIM34 TRMT112 TRMT2A TUBB4B TXK TXN2 TXNIP UAP1 UBB UNC119 UNC93B1 UQCC5 VAMP1 VIM YBX2 YWHAH ZAP70 ZBTB4 ZFP36 ZFP36L1 ZGPAT ZNF292

Column: Table_2.xlsx-cluster_14-gene
Caption: The FindAllMarkers function was used to identify differentially expressed genes (DEGs) across clusters ( **Supplementary Table 2**)  Click here for additional data file
Genes (130): ABHD15 ABLIM1 ADGRG1 AHNAK ANGPTL6 ANKRD50 ANXA1 ANXA2 ATP8A1 BCL2A1 CAPG CBLB CCDC167 CCL4 CCL5 CD226 CD38 CD4 CD44 CD5 CD52 CD6 CD69 CD7 CD79A CD8A CD8B CDADC1 CDC25B CLINT1 CMC1 CSRP1 CSTA CTLA4 CTSB CTSW CYTH1 DDIT4 DUSP2 EMP3 EOMES EVA1B FASLG FCMR FIBP GIMAP4 GMFG GRAMD2B GSN GZMB GZMK HOPX HSP90AA1 IAH1 IER2 IKZF3 IL12RB2 IL18R1 IL2RB IL2RG INPP4B IQSEC1 ITK ITM2C ITPR2 KLRB1 KLRD1 KLRG1 KLRK1 LDHB LEF1 LIMD2 LY9 LYST MACF1 MAP3K1 MRPL32 MT-ND4L NCR3 PARP8 PDE4B PHACTR2 PLAC8 PLEC PNP PRF1 PTGDR PTPN22 PVRIG RAP1B RASGRP2 RASSF1 RCN3 RDX REEP5 RPL22L1 RPS24 S100A5 S100A8 S1PR1 SEC11A SELPLG SESN1 SH2D1A SH2D2A SH3BGRL3 SLA SLAMF7 SMC6 SMCHD1 SNTB1 SP110 SPTAN1 SPTBN1 SRGN STMN1 SYNE1 TAGAP TCF7 TFPT TMBIM6 TMSB10 TNFAIP3 TP53I13 TRIM22 VIM YBX2 YWHAH ZFP36 ZFP36L2

Column: Table_2.xlsx-cluster_15-gene
Caption: The FindAllMarkers function was used to identify differentially expressed genes (DEGs) across clusters ( **Supplementary Table 2**)  Click here for additional data file
Genes (12): CD52 CD8B DUSP2 IKZF3 ITGAL KLRK1 MT-ATP8 MT-CO1 MT-ND4L RPL12 S100A5 SYNE1

Column: Table_2.xlsx-cluster_16-gene
Caption: The FindAllMarkers function was used to identify differentially expressed genes (DEGs) across clusters ( **Supplementary Table 2**)  Click here for additional data file
Genes (312): ABHD14B ACSL5 ACTB ACTG1 ACTR2 ACTR3 ADGRE5 AHCYL2 AKR1B1 ALG2 APOL5 ARPC1B ARPC3 ASNSD1 ATAD3A ATP13A1 ATP2A3 ATP5MC1 BAIAP2 BAIAP3 BBX BHLHE40 BST2 CAPG CAPN1 CARHSP1 CBLB CCDC50 CCDC85B CCDC88B CCL4 CCL5 CCNG1 CCR6 CCR7 CCR9 CD160 CD2 CD244 CD27 CD28 CD3D CD3G CD4 CD48 CD52 CD6 CD63 CD7 CD74 CD79A CD8A CD8B CD96 CDK2AP2 CEBPZ CEP43 CFL1 CISD3 CISH CLASRP CLEC2D CLINT1 CNN2 CORO1B COX4I1 COX5A COX8A CRACR2A CRIP1 CRYBG1 CST7 CSTA CTLA4 CTSA CTSB CTSD CTSW CXCR4 CYFIP2 CYLD CYTH1 DCTN1 DDIT4 DDX5 DGKA DNPH1 DTX3L DUSP2 EIF1B EMB EMC3 EML4 EMP3 EPHX1 EVA1B EVL FABP3 FAM174A FAM177A1 FAM53B FCMR FCRL5 FES FIBP FLII FOS FTH1 FUCA1 FURIN G6PC3 GABARAPL1 GALK1 GIMAP4 GK5 GLG1 GLO1 GLRX GPATCH2 GRAMD2B GSTO1 GSTP1 GYG1 GZMB HIPK2 HMGB2 HMGN1 HOPX ICAM2 ICOS IFI30 IFNGR1 IKZF1 IKZF3 IL27RA IL7R ILRUN INPP5D IQSEC1 IRF1 ISG20 ITGA4 ITGA5 ITGAE ITGB1 ITGB2 ITGB7 ITK JUNB JUND KLF10 KLF3 KLF6 KLRK1 LAMTOR4 LAPTM5 LAT LBH LCK LCP1 LCP2 LEF1 LGALS1 LGALS9 LIMD2 LPXN LSP1 LTA4H LTB LY6E LY9 MACF1 MAP4K1 MAP4K2 MAPK15 MBNL1 MOB2 MT-ATP6 MT-ATP8 MT-CO3 MT-CYB MT-ND2 MT-ND4L MYO1F NCR2 NCR3 NDUFB2 NDUFB4 NDUFV1 NIBAN1 NISCH NME1 NME2 NOP10 NPDC1 NUP210 OLA1 OPTN PARK7 PDE4B PDLIM1 PICALM PIK3CD PLAAT4 PLAC8 PLD3 PM20D2 PPIE PPP1R15A PPP1R18 PRDX3 PREX1 PRKACB PRR5 PSMB2 PTP4A1 PTPN22 PUDP PUS1 PVRIG RAB37 RAD21 RAP1GAP2 RASGRP2 RBMS1 RCAN2 RCAN3 RGS3 RIDA RNASEH2B RNF125 RPL22L1 RPS24 RPS26 RPS27A RTEL1 S100A11 S100A8 S1PR1 SATB1 SDF2L1 SEC11C SEC61B SELL SELPLG SF3B1 SFT2D1 SH2D1A SH3BGRL3 SH3BP1 SIPA1 SLAMF7 SLC25A5 SLC66A3 SLC9A9 SMCHD1 SMIM20 SNAP23 SNRK SP110 SP140 SPG11 SRGN SRSF10 SSBP4 SSH2 SSR4 STARD10 STARD3NL STAT4 STRADB STRBP SYNE1 TAGAP TAPBPL TBC1D10C TCF7 TECR THY1 TMEM154 TMEM160 TMSB10 TNFAIP3 TNFRSF25 TNFSF8 TOX TPI1 TRA2B TRAFD1 TRAPPC1 TRAT1 TRERF1 TRIM17 TRIM22 TRMT2A TSC22D3 TSPO UBA1 UBAC2 UBE2B UCP2 UNC93B1 UQCRQ YEATS2 ZAP70 ZC3HAV1 ZFP36 ZFP36L2 ZNF292 ZNF296 ZNF354A ZNF683

Column: Table_2.xlsx-cluster_17-gene
Caption: The FindAllMarkers function was used to identify differentially expressed genes (DEGs) across clusters ( **Supplementary Table 2**)  Click here for additional data file
Genes (769): ABHD16A ABHD5 ABI3 ABLIM1 ABRACL ACAA1 ACADVL ACAP1 ACIN1 ACO2 ACTN4 ACTR10 ACTR2 ADGRE5 ADGRG1 ADIPOR1 AGGF1 AHNAK ANAPC16 ANKHD1 ANKRD11 ANKRD44 ANKRD54 ANP32A ANP32E ANXA1 ANXA3 ANXA6 AOAH AP1S1 AP3B1 APOBR APRT ARB2A ARF4 ARHGAP15 ARHGAP27 ARHGAP45 ARHGDIA ARHGEF3 ARID1A ARIH1 ARL2BP ARPC2 ARPC3 ARPC4 ARPC5 ASH1L ATF1 ATF4 ATOX1 ATP2A3 ATP5F1A ATP5F1B ATP5F1C ATP5F1D ATP5PB ATP5PF ATP6AP2 ATP6V0B ATP6V0E1 ATP8A1 ATRX B2M BCAP31 BCL2A1 BDP1 BIN1 BIN2 BLOC1S4 BRD8 BRK1 BST2 BTF3L4 BZW1 C1QBP CALCOCO2 CALM2 CALR CAMK4 CANX CAPNS1 CAPZA2 CARHSP1 CARMIL2 CASP6 CAST CBLB CC2D1B CCAR1 CCDC59 CCDC85B CCL4 CCL5 CCND2 CCND3 CCNG1 CCPG1 CCR7 CCT2 CCT4 CCT5 CD27 CD28 CD37 CD3D CD3E CD3G CD4 CD44 CD48 CD5 CD52 CD53 CD6 CD69 CD74 CD84 CD8A CD8B CDADC1 CDC25B CDC42 CDC42SE1 CDC42SE2 CDC50A CDK4 CEBPZ CEP192 CEP57 CFDP1 CFL1 CHCHD2 CHD3 CIAO2B CIB1 CISH CLEC2D CLIC1 CLINT1 CLTA CMTM6 CNBP CNN2 CNOT1 CNPY3 CNTRL COA3 COMMD7 COQ10B CORO1A COX4I1 COX5A COX7A2L COX8A CPSF7 CRIP1 CRIPT CRLF3 CRTAP CRYBG1 CSDE1 CSNK1G1 CSNK2B CSRP1 CSTA CTCF CTDSP1 CTLA4 CTSB CTSW CXCR4 CXXC1 CYTH1 CYTH4 CYTIP DAZAP2 DBP DCTN1 DDOST DDX3X DHDDS DHRS7 DIAPH1 DNAJC1 DNAJC19 DNTTIP2 DOCK11 DOCK2 DOK2 DPY30 DTX3L DUSP2 DUT DYRK1B EBAG9 ECI1 EEF1A1 EEF1B2 EEF2 EFR3A EHMT1 EID1 EIF1B EIF2S3 EIF3G EIF3H EIF3I EIF3K EIF3L EIF3M EIF4A1 EIF4A2 EIF4B EIF4G2 EIF5B EIF6 ELOVL5 EMB EMC6 EMC7 EML4 ENSA EPB41 EPHX1 ERAP1 ERH ETHE1 FAF1 FAIM FAU FBL FCGRT FCMR FERMT3 FGL2 FKBP2 FLI1 FLII FLNA FLOT1 FNBP4 FTH1 FUCA1 G3BP1 GABARAP GABARAPL2 GAPDH GCC2 GGH GGTA1 GHITM GLG1 GLIPR1 GLMP GLO1 GLRX GMFB GNAI3 GNAS GNG10 GNG2 GNPTG GPAA1 GPI GPN1 GPN3 GRAMD2B GSDMD GSN GSTO1 GTF2A2 GTF2B GTF2F2 GTF2H4 GTF3A GUK1 GYPC GZMB GZMK H1-4 H2AZ1 H3-3A HIF1A HIKESHI HIVEP2 HK1 HM13 HMGN1 HMGN3 HNRNPA1 HOPX HPRT1 HSP90AA1 HSP90AB1 HSPA8 HSPA9 HSPB1 HYPK ICOS IDH3G IER2 IFI30 IFNGR1 IGF2R IL12RB2 IL17RA IL2RB IL2RG IL7R ILF3 IMP4 IMPDH2 IQGAP1 ITGAM ITGB1 ITGB1BP1 ITGB7 ITSN2 JAK1 JAK3 JMJD8 JPT1 JUND KAT6B KIF21B KLF12 KLF3 KLF6 KLRB1 KLRD1 KLRK1 KMT2D KMT2E KRTCAP2 LACTB2 LAMP1 LAMTOR4 LAPTM5 LBH LCP1 LDHB LEF1 LENG1 LENG8 LGALS1 LGALS9 LIMD2 LNPEP LRRFIP1 LSM4 LSM6 LSP1 LTB LUC7L2 LY6E LY9 LYST MACF1 MAP3K1 MAP4 MAP7D1 MAT2B MBD1 MCUB MDH1 MFF MFNG MGAT4A MGST3 MKKS MMD MNDA MOB1A MPC2 MROH1 MRPL20 MRPL28 MRPL57 MRPS18C MRPS21 MRPS26 MRPS34 MRPS5 MRTFA MT-ATP6 MT-ATP8 MT-CO1 MT-CO2 MT-CO3 MT-CYB MT-ND1 MT-ND2 MT-ND4 MT-ND4L MT-ND5 MT-ND6 MTPN MTX2 MYC MYCBP2 MYD88 MYH9 MYO9B NACA NACA2 NBEAL2 NBL1 NCAPH2 NCKAP1L NCOA4 NDFIP2 NDUFA10 NDUFAF3 NDUFB5 NDUFB8 NEK9 NEU1 NFIC NFKBIA NFKBIB NHP2 NIFK NIP7 NISCH NME1 NME2 NOP10 NOTCH2 NPDC1 NPM1 NR1H2 NRM NUBP2 NUCB1 NUCB2 NUDC NUMA1 OARD1 OAZ1 OGT PCNP PCYT2 PDCD10 PDCD2 PDCD4 PDIA3 PDIA6 PDLIM1 PEBP1 PFN1 PGD PGK1 PHACTR2 PHB2 PHF5A PHIP PIAS1 PIK3CD PIM1 PIP4K2A PITHD1 PKN1 PLAAT4 PLAC8 PLD3 PNISR PNP POLR1D POLR2A POLR2G POLR2H PPIG PPIL1 PPM1D PPP1CA PPP1CC PPP1R12A PPP1R9B PRDX1 PRDX4 PRELID1 PRKCSH PRPF38A PRPF6 PRRC2A PRRC2C PRXL2A PSAP PSMA3 PSMB1 PSMB10 PSMB2 PSMB3 PSMB9 PSME1 PSTPIP1 PTBP3 PTMA PUDP PURA PYURF RAB11A RAB18 RAB1B RAB4B RAB5C RABAC1 RABL6 RAC2 RACK1 RAD50 RANBP1 RASAL3 RBBP6 RBM25 RBM5 RCAN3 RCN3 RDX REEP5 REXO4 RGS1 RGS14 RGS19 RHEB RHOA RHOG RNF10 RNF168 RNF5 RNPS1 ROCK1 RPL10A RPL11 RPL12 RPL13A RPL14 RPL15 RPL18 RPL19 RPL22 RPL23 RPL24 RPL26 RPL27 RPL3 RPL32 RPL35 RPL35A RPL36A RPL4 RPL5 RPL7 RPL7A RPL8 RPL9 RPLP0 RPN2 RPS10 RPS11 RPS12 RPS13 RPS14 RPS15 RPS15A RPS17 RPS18 RPS21 RPS23 RPS24 RPS25 RPS27A RPS3 RPS4X RPS5 RPS6 RPS7 RPS8 RPSA RRAGA RSL24D1 RSRC2 RSU1 RTF1 RTF2 RTN3 RWDD1 S100A10 S100A11 S100A5 S1PR1 SAFB SARAF SASH3 SCAF11 SCAPER SCP2 SDF2L1 SDHA SEC11A SEC11C SEC61G SELENOF SELENOK SELL SELPLG SENP6 SEPTIN2 SEPTIN6 SEPTIN7 SERINC3 SETX SF3A1 SF3B5 SFT2D1 SHARPIN SHISA5 SIGIRR SIRT5 SIT1 SKAP1 SLA SLBP SLC25A3 SLC25A38 SLC25A5 SLC25A6 SLC38A2 SLC66A3 SMARCA4 SMC1A SMC4 SMC5 SMDT1 SMIM12 SMIM20 SMIM26 SNRPC SNRPE SNTB1 SNX2 SP100 SP110 SP140 SPCS1 SPINT2 SPTBN1 SREK1 SRGN SRI SRP14 SRPRA SRRM2 SRRT SS18L2 SSBP4 SSR1 SSR2 SSR3 SSR4 ST13 STAT1 STAT3 STK4 STMN1 STMP1 STXBP2 SUB1 SUMO1 SUMO2 SYNE1 SYTL1 TAGAP TAGLN2 TAX1BP3 TBX21 TCF7 TFPT TGFB1 THEMIS TKT TLK1 TLN1 TMBIM6 TMED2 TMED5 TMED9 TMEM132A TMEM154 TMEM165 TMEM167A TMEM50A TMEM59 TMEM70 TMEM9B TMT1A TMX1 TNFRSF25 TNFSF10 TNFSF8 TOMM20 TOMM7 TOP1 TOPORS TOR1AIP1 TOX4 TPT1 TRAF3IP3 TRAF7 TRAFD1 TRAM1 TRAPPC3 TRAT1 TRIAP1 TRIM22 TRIR TRPC4AP TSC22D3 TSN TSPAN3 TSPO TTC31 TXN2 TXNDC12 TXNIP TXNL1 U2AF2 UBA1 UBA52 UBA6 UBB UBE2B UBE2N UFC1 UFM1 UNC93B1 UQCC5 UQCRFS1 USP11 USP15 UTRN VAMP8 VDAC2 VDAC3 VIM VPS13D VPS28 VPS29 VPS4B WASF2 WASHC5 WBP11 WBP2 WBP4 WDR70 WIPF1 XBP1 XRN1 YPEL3 YWHAB YWHAH ZAP70 ZC3HAV1 ZEB2 ZFP36 ZFP36L1 ZNF292 ZNF593
